Source: Rummagene, which extracts columns of genes from supplementary tables. Genes are given as human symbols even where the study used another organism, and not in the table's order.

Genes (13): ABCC8 AGR2 AGR3 ERBB4 ESR1 FOXA1 GP2 SCUBE2 SLC44A4 SRARP TFF1 TFF3 TTC6
Column: main.nxml--DEGs_TNBCversus_Luminal_Ab
Caption: test determined p values and hazard ratio (HR) scores. See also Figure S1 and **Table 2**  Relapse-free survival analysis using BrCa RNA-Seq (N = 1,090) for Kaplan-Meier plotsGeneHORMAD1ART3LINC01956FOXCUTGABBR2ZIC1NKX1-2PRSS33ENSG00000179066ENSG00000248538GFRA3NDUFB4P11SLC26A9FZD9PSAT1CASC8LINC01198OPRK1dABCA13MARCOYBX1

Genes (13): ABCA13 ART3 FZD9 GABBR2 GFRA3 HORMAD1 MARCO NKX1-2 PRSS33 PSAT1 SLC26A9 YBX1 ZIC1
Column: main.nxml--Unnamed_7

Genes (702): ABCC8 ABRACL ACOT2 ACRV1 ACSL4 ACTB ACTN1 ADAMTS15 ADAMTS3 ADAMTS7 ADGRB2 ADGRG6 ADGRL2 AFF4 AFTPH AGBL2 AGGF1 AGR3 AK8 AKAP10 ALYREF AMD1 ANKH ANKRD53 ANXA1 APAF1 APOBEC3B APPBP2 APPL1 ARFGEF2 ARFIP1 ARHGAP11A ARHGEF12 ARHGEF4 ARID4A ARL3 ARL4C ARPC2 ART3 ASH1L ASPM ATAD2 ATG2B ATOSA ATRX AURKA BAZ2B BBOX1 BCAM BCAT2 BCDIN3D BCL2 BDP1 BHLHE40 BIRC5 BLM BMP1 BORA BORCS7 BTRC BUB1B C1QTNF7 C5orf15 C5orf63 CA9 CACFD1 CALCOCO1 CALU CAPN7 CAPN8 CAV2 CBX2 CCDC106 CCDC183 CCDC191 CCDC40 CCDC71L CCDC74A CCNA2 CCNB1 CCNE1 CCNE2 CCNH CCT5 CCT6A CD46 CDC42EP1 CDC45 CDC7 CDCA3 CDCA7 CDCA8 CDH3 CDK1 CDK17 CDK2AP1 CDK6 CDKN3 CDT1 CDYL2 CEBPB CENPA CENPE CENPF CENPI CENPL CENPN CERS6 CFAP184 CFAP43 CFAP53 CFAP69 CFAP70 CGGBP1 CHAF1A CHAF1B CHCHD5 CHD1 CHST3 CIB3 CIRBP CKAP2L CKAP5 CKS1B CKS2 CLBA1 CLCN3 CLDN14 CLIC4 CLIP2 CLSTN2 CMBL CNN2 CNTD1 COG7 COQ4 COQ6 CORO1C CPD CPEB2 CPLANE1 CPLX1 CPNE2 CREBRF CRIP1 CSAD CSE1L CSNK1A1 CSNK1G1 CSNK1G3 CSRP2 CTPS1 CTR9 CUL3 CX3CL1 CYB561D2 CYB5D2 CYB5R1 CYP2B6 CYSRT1 DACH1 DCLK2 DCPH1 DCTN4 DDIAS DDN DEFB1 DEGS2 DELE1 DENND2B DENND4C DEPDC1B DEPP1 DHX29 DKC1 DMD DNA2 DNAAF8 DNAH5 DNMT3B DONSON DRC10 DSC2 DSC3 DSCC1 DSG1 DSN1 DTWD2 DUSP7 DUSP9 DYNC2LI1 DZIP1 E2F2 EAPP ECT2 EDAR EFCAB14 EFCAB6 EGFR ELOVL5 EML2 EN1 ENO1 EOLA1 EPB41L5 EPG5 EPHB1 EPHB6 ERBB4 ERBIN ESYT3 EVA1A EVL EXO1 EZH1 EZH2 FABP7 FAM111B FAM174A FAM241A FAN1 FANCA FANCG FANCI FBXL5 FBXO38 FBXO5 FBXW11 FCHO2 FEN1 FKTN FLNA FMO2 FNDC3B FNDC4 FNIP1 FOXC1 FOXL1 FOXM1 FRAT1 FRS2 FRYL FSCN1 FYCO1 FZD7 FZD9 G6PC3 GAB1 GART GGH GLIPR1 GLS2 GMNN GMPR2 GMPS GOLGB1 GPATCH2L GPM6B GPNMB GPRC5B GREB1 GSDME H2AZ1 HAGH HBP1 HECTD1 HELLS HEXIM2 HID1 HMGA1 HSPA14 HSPD1 IBTK ID4 IFNAR2 IFRD1 IFT140 IFT88 IGFALS IKZF5 IL22RA2 ILF2 INAVA INPP5J IQCH ITPR1 JADE2 JMJD8 JRKL KBTBD4 KCNJ11 KCNJ15 KCNMB1 KIAA0232 KIAA0825 KIAA1549L KIAA1755 KIF11 KIF13B KIF14 KIF15 KIF18A KIF20B KIF23 KIF2C KIF3A KIF3B KIF4A KIFC3 KLHDC9 KLHL11 KLHL27 KPNA2 KRT19 KRT5 KRT6B KRT83 LAMP5 LARP4 LDHB LGALS1 LIMA1 LMNB2 LMNTD2 LMO4 LMX1B LNPEP LOXL2 LRIG3 LY6D MACIR MAGED2 MAML2 MAP3K12 MAP4K3 MAP4K4 MAPK4 MARF1 MAST4 MBTPS2 MCF2L2 MCM10 MCM2 MCM3 MCM4 MCM5 MCM6 MCM7 MCM8 MCTP2 MED13 MED13L MELK MET METRN MFAP2 MFAP3 MFGE8 MID1 MIER3 MIS18A MISP3 MKI67 MLPH MMP7 MOAP1 MOB3B MRAS MSANTD3 MSN MTHFD2 MTMR10 MYB MYBL2 MYG1 MYO5C MZF1 NAA30 NAPA NASP NAT1 NBR1 NCAPD2 NCAPG NCAPH NCK2 NCS1 NDC80 NECAB3 NEIL3 NEK1 NEK10 NEK2 NEK4 NFIB NFIL3 NHERF1 NINJ2 NIPBL NMT2 NPAS1 NPDC1 NPHP1 NRBF2 NRG2 NRIP1 NRN1 NSMCE1 NT5DC2 NUCLEOLIN NUF2 NUP205 NUP85 NUP93 NUSAP1 NXNL2 OCA2 OCEL1 OIP5 OLAH OPRK1 ORC1 OSR1 PADI2 PAICS PARPBP PBK PBX1 PCLAF PCNA PCP2 PCSK4 PDE1C PDGFD PDPK1 PFKP PGGT1B PGR PHGDH PIAS1 PIERCE1 PIK3C2A PJA2 PLAGL1 PLAU PLD1 PLK1 PLK4 PLOD1 PLS3 PNO1 POLA2 POLD1 POLR2D PPIL1 PPIP5K2 PPM1A PRC1 PREX1 PRIM2 PRKAG1 PRKCA PRLR PRNP PROM1 PROX1 PRRT3 PRRX2 PSMB2 PSMD14 PTGS2 PTPN14 PTTG1 PTX3 PXDC1 QKI RAB11FIP3 RAB17 RAB27B RAB3IL1 RAB5B RAB6C RACGAP1 RAD17 RAD51 RAD54B RAD54L RAI14 RALGAPA1 RANBP1 RAP2B RARRES1 RASA1 RBKS RBM17 RBM38 RBMS1 RCAN1 RCC1 RCN3 REPS2 RFC2 RFC4 RFLNA RFWD3 RFX7 RGR RHCG RIN3 RMND5B RNF111 RNF14 RNF144A RNF175 ROR1 RPIA RPS6KA3 RRM2 RSPH1 RUFY2 RYR3 S100A3 S100A4 S100A8 S1PR2 SACM1L SAMD8 SAP30L SBSN SCAF11 SCAMP1 SCN7A SEC24B SEL1L SEMA3F SERPINB8 SERPINE2 SERPINH1 SETD2 SFRP1 SH3D19 SH3GLB2 SHC4 SHMT2 SIGIRR SIL1 SIRPA SIRT1 SIRT3 SKIC3 SKP1 SLC15A1 SLC16A6 SLC24A1 SLC25A13 SLC25A5 SLC34A2 SLC35A3 SLC39A12 SLC61A1 SLC67A1 SLC6A14 SLC6A2 SLC7A8 SLF2 SLMAP SMAD5 SMC4 SMCO4 SMIM14 SOD2 SON SPATA4 SPC25 SPEF1 SPHK1 SPOPL SPRYD3 SPSB1 SPTY2D1 SRFBP1 SRPK1 SRSF2 SSH3 SSRP1 STC2 STIP1 STK16 STMN1 STON1 STRN3 SULT1A1 SUOX SUV39H2 SYBU SYNJ2BP SYNM TAOK1 TASOR TCEAL1 TCF19 TCF7L1 TCOF1 TCP1 TCTN1 TENT2 TES TEX264 TGFBI THAP5 THAP6 TIGD6 TINAGL1 TK1 TKFC TLE4 TMBIM6 TMED7 TMEM115 TMEM123 TMEM161B TMEM205 TMEM245 TMEM45A TMF1 TMOD1 TMPO TMPRSS6 TMSB10 TNPO1 TONSL TPM2 TPX2 TRAK1 TRAPPC11 TRAPPC8 TRIM2 TRIM29 TRIM52 TRIP11 TRIP13 TROAP TRPV6 TSPAN31 TSTD2 TTC36 TTF2 TTK TTLL4 TUBA1B TUBB6 TYMS UBA2 UBE2C UBE2E3 UBE3A UGT8 UHRF1 ULBP1 ULBP2 UPP1 USB1 USP38 USP8 UTP14C VEZF1 VPS13B VRK1 VSNL1 WAPL WBP1L WDHD1 WDR25 WDR7 WDR76 WDR93 WFS1 WNT5B WWTR1 XIAP XPOT XRCC2 YBX1 YBX3 ZBTB42 ZDHHC17 ZFP14 ZFYVE16 ZNF141 ZNF148 ZNF322 ZNF367 ZNF467 ZNF490 ZNF521 ZNF609 ZNF619 ZNF695 ZSCAN32 ZWILCH ZWINT ZXDA
Column: mmc10.xlsx-Sheet1-Unnamed_1
Caption: interface to the GIANT v2 database (Greene et al., 2015) and are reported in **Table S9**  Table S9. GIANT analysis targets of hub genes for M12- and M2-like modules, related to Figure 7Table generation relied on a broader list of hubs than the top 10 used for the GIANT graphs. Top-ranked hub genes (kME = 0.6 or higher) for the M12- and M2-like modules were entered into the GIANT server via the Flatiron Institute adapted interface to the GIANT database. Targets and weights for all interacting pairs of M12-like and M2-like hub genes are reported

Genes (698): ABCC8 ABCF1 ABLIM3 ACBD4 ACE2 ACOT2 ACOT4 ACOT9 ACTL6A ACTN1 ACTR3 ADAM19 ADAMTS7 ADCY9 AFF1 AFF4 AGPAT4 AK8 AKAP9 ANKRD24 ANKS1B ANLN ANP32B ANXA1 AP1AR AP4E1 APC APPBP2 AQR ARF3 ARFIP1 ARHGAP22 ARHGEF4 ARID2 ARID4A ARL4C ARPC2 ARSB ARSL ASB16 ASF1B ATAD2 ATG2B ATOSA ATP7A ATP8B1 ATRX AURKA AURKB BAG2 BAZ2A BCAM BCAS4 BCAT1 BCL2 BHLHE40 BIRC5 BLM BLTP1 BMP1 BMS1 BOD1L1 BPI BRIX1 BRWD1 BUB1 BUB1B BYSL C10orf90 C1QTNF1 C1R C5orf15 C5orf46 C5orf63 CACFD1 CACNA1D CALU CAPN7 CAPN8 CCDC183 CCDC24 CCDC40 CCDC77 CCNA2 CCNB1 CCNB2 CCNF CCNT1 CCT4 CCT6A CD46 CDC20 CDC25A CDC25B CDC25C CDC6 CDC7 CDCA2 CDCA4 CDCA5 CDCA7 CDH3 CDK17 CDK2 CDK2AP1 CEBPB CELSR1 CENPA CENPM CENPO CENPU CENPW CEP55 CEP97 CERS4 CFAP210 CFAP43 CFAP57 CFAP91 CFAP97 CHAF1A CHAF1B CHCHD5 CHD1 CHEK1 CHEK2 CHI3L1 CHM CHODL CHST11 CIRBP CISD3 CIT CKAP2 CKS1B CLASP2 CLDN16 CLIC4 CMC2 CMTM7 CNGA1 CNGB1 CNKSR2 CNST COA3 COLGALT1 COPZ1 COQ7 CPD CPEB2 CPEB3 CREB5 CREBRF CRIP1 CRY2 CRYAB CSAD CSNK1A1 CSNK1G1 CSRP2 CUL3 CX3CL1 CXCL1 CXCL5 CXXC5 CYB5D2 CYB5R1 CYP39A1 CYSRT1 DACH1 DALRD3 DCHS2 DCLK2 DEGS2 DENND4A DEPDC1 DHX29 DKC1 DLGAP5 DMD DMRT1 DMXL1 DNAH7 DNAJC16 DNAJC9 DNALI1 DNMT1 DOK5 DPP8 DTL DYNC2LI1 E2F1 E2F8 ECT2 EFCAB11 EFCAB12 EGFR EIF2S2 ELOVL5 EMC8 ENO1 EOGT EOLA1 EPG5 EPHB1 ERBB4 ERBIN ERCC4 ERCC6L ESPL1 ESYT3 ETV5 EVL EZH1 EZH2 FABP5 FAM114A2 FAM13B FAM171A1 FAM174B FAM234B FAM241A FANCD2 FANCG FAT1 FAT2 FBP1 FBXO15 FCHO2 FEM1B FEN1 FGFBP1 FHL3 FIGNL1 FMN1 FMO2 FMO5 FNIP1 FOSL1 FOXL1 FOXM1 FRMD6 FRS2 FSCN1 FSIP1 GABBR2 GABRP GAPVD1 GCC2 GDF5 GFM2 GFRA1 GHDC GIN1 GINS1 GINS2 GINS3 GINS4 GIPR GLIPR2 GMNN GMPR2 GPM6B GPNMB GPR12 GPR161 GPSM2 GPX7 GSTCD GTSE1 H2AZ1 HACD3 HAPLN3 HDAC11 HDAC2 HEATR5B HECTD4 HEXIM1 HEXIM2 HHAT HID1 HIPK1 HJURP HMGCL HMMR HOXA1 HROB HSD17B8 HSPD1 ID4 IFRD1 IFT140 IFT88 IL12RB2 IL22RA2 ILF2 INPP4B INPP5J IPO11 ITM2C ITPK1 ITPR1 ITPRIP JADE2 JMJD8 KARS1 KAT6B KCNG1 KCNJ11 KCNK15 KCNN4 KCNQ4 KCNS1 KCTD3 KCTD6 KDM3B KIAA0040 KIAA0825 KIAA1755 KIF12 KIF15 KIF18B KIF20A KIF2C KIFC1 KIT KLHDC2 KLHL27 KLHL28 KLK6 KLK8 KNTC1 KPNA2 KRT16 KRT18 KRT19 KRT6B KRT83 LANCL1 LCMT2 LCOR LIMA1 LIMS1 LIPG LIX1L LMNB1 LRBA LRRC56 LRRC73 LRTOMT LYSMD3 MACIR MAGED2 MAP3K1 MAP3K12 MAP4K3 MAP4K4 MAP7D3 MAPK3 MAPK4 MARCO MAST4 MBD5 MCM2 MCM3 MCM4 MCM5 MCM6 MCM7 MDGA2 MED13 MED13L MFAP3 MGAM2 MIA MINDY2 MKI67 MMP20 MMP7 MND1 MOAP1 MON2 MRAS MRFAP1L1 MRTFB MSANTD3 MSH2 MSH3 MSL3 MSN MTHFD2 MTREX MYB MYBL2 MYG1 NAE1 NAPA NASP NBEA NBR1 NCAPG NCAPG2 NDC80 NDFIP1 NEDD4 NEK9 NFIL3 NHERF1 NME5 NOL10 NOTCH1 NPFFR1 NPRL2 NR2E1 NRIP1 NUDT16L1 NUSAP1 OGN ORC6 OSR1 P4HTM PADI2 PAICS PANK3 PCBD2 PCLAF PCNA PCNX4 PCSK4 PDE9A PDGFD PDSS1 PEX11G PFKP PGLYRP4 PHC3 PHF24 PHGDH PHLDB3 PI3 PIGQ PIK3C2A PIMREG PJA2 PKMYT1 PKP1 PLA2G4A PLAGL1 PLK1 PLK4 PNPLA4 POLD4 POLI POLR2F PPM1A PPP1R18 PRC1 PRDM10 PREX1 PRKD3 PRKX PRNP PRRC1 PRRG2 PRSS12 PSAT1 PSMB2 PSMD14 PSMD2 PSMG1 PSRC1 PTCD2 PTDSS1 PTK7 PTTG1 PURA PUS7L PXDC1 QKI RAB26 RACGAP1 RAD17 RAD50 RAD51AP1 RALGAPB RALGPS2 RAN RAP2B RARA RARRES1 RASA1 RASAL1 RBM17 RBM43 RBM47 RBMS1 RCAN1 RCN3 RECQL4 REST RETREG1 RETREG3 RFC4 RGS22 RIN3 RMI2 RMND5B RNF122 RNF14 RNF141 RNF144A ROGDI ROPN1 ROR1 RRM2 RSPH1 RUMY2 RYR3 S100A10 S100A4 S100A9 S100B S1PR2 SACK1D SACM1L SCAF11 SCAMP1 SCEL SCHIP1 SDSL SEC24B SEMA3F SEMA7A SEPHS1 SEPSECS SERINC1 SERPINB5 SERPINH1 SERTAD3 SFRP1 SGO2 SH3D19 SHC4 SHCBP1 SIGIRR SIL1 SIRPA SIRT1 SIRT3 SKA3 SKIC3 SKP1 SLC25A46 SLC26A9 SLC30A5 SLC30A9 SLC35A3 SLC67A1 SLC6A14 SLC6A2 SLC7A8 SMAD5 SMARCAD1 SMC4 SMIM22 SNRPA1 SNX13 SOD2 SON SOSTDC1 SOX11 SP1 SPAG5 SPATA20 SPDL1 SPG11 SPHK1 SPRY2 SPRYD3 SPTBN4 SREK1 SRSF3 SSH3 SSRP1 ST8SIA1 STAC STAM2 STARD10 STC2 STRN3 SUGCT SUV39H1 SYBU SYNJ2BP SYTL2 TAB3 TACC3 TAOK2 TARDBP TASOR TAX1BP3 TBC1D15 TBC1D31 TBX19 TCEAL1 TCEAL3 TCP1 TCTN1 TES TEX30 TGFB3 TGFBI TGM5 THTPA TIMELESS TK1 TLE3 TMBIM6 TMED7 TMEM144 TMEM158 TMEM175 TMEM184C TMEM205 TMEM232 TMEM87B TMSB10 TNFRSF21 TNPO1 TOGARAM1 TP53BP1 TPM2 TPX2 TRA2B TRAIP TRAPPC11 TRAPPC13 TRAPPC8 TRIM23 TRIM29 TRIM41 TRIM52 TRIM66 TRIP13 TROAP TRPM6 TRPV6 TSPAN31 TSTD2 TUBA1C TUBB TUBB6 TYMS UBE2C UBE2E3 UBE2T UBE3A UBR1 UEVLD UGCG UHMK1 UHRF1 ULBP3 ULK4 UPP1 USB1 USP30 USP37 USP47 USP8 VEZF1 VGLL1 VIM WDFY3 WFS1 WWP1 WWTR1 XTBD1 YARS1 YTHDC2 YWHAQ ZBTB6 ZFX ZNF24 ZNF385A ZNF445 ZNF446 ZNF484 ZNF510 ZNF747 ZNF770 ZNF780A ZNF844 ZNF91 ZSCAN29 ZWINT ZXDB ZYX
Column: mmc10.xlsx-Sheet1-Unnamed_2

Genes (1189): AAGAB ABAT ABCA12 ABCA13 ABCC11 ABCC6 ABCC8 ABCG1 ABTB2 ACBD7 ACOT4 ACOX2 ACP7 ACSM1 ACTR10 ACTR3B ACVR1B ADAMTS15 ADAT2 ADD2 ADGRA3 ADGRF3 ADGRV1 AFF4 AFP AGGF1 AGO2 AGR2 AGR3 AHNAK AK8 AKAP19 AKR7A3 ALCAM ALDH3B2 ALDH4A1 ALKBH1 AMACR AMBP AMD1 AMER1 AMN AMPD2 ANAPC2 ANKLE1 ANKMY1 ANKRA2 ANKRD11 ANKRD30A ANKRD30B ANKRD50 ANKS6 ANOS1 ANP32E ANTXRL ANXA8L1 ANXA9 AP1G2 APBA1 APBB2 APLF APMAP APOF AR ARFGEF3 ARFIP2 ARHGAP21 ARHGAP22 ARHGAP32 ARHGEF38 ARHGEF9 ARID2 ARL9 ARRDC1 ARSG ART3 ASB12 ASB8 ASNS ASTN2 ATG12 ATG16L1 ATL2 ATOH7 ATOSA ATP11A ATP1A4 ATP2A3 ATP6V1C2 ATP6V1D ATP6V1E2 ATP7B ATP8A2 ATP8B1 AURKB B3GNT5 BAIAP2L2 BATF BBOF1 BBS4 BCAR3 BCAS1 BCDIN3D BCL11A BCL2L1 BDKRB2 BIK BLACAT1 BLVRA BLVRB BMERB1 BMP4 BORCS7 BPI BPIFB2 BRI3 C10orf90 C11orf91 C14orf132 C16orf95 C19orf12 C1QL2 C1QL4 C1QTNF3 C20orf204 C22orf23 C2CD4D C4A C4B C9orf152 C9orf40 CA12 CACFD1 CACNA1H CACNA2D2 CACNG4 CADPS2 CAMK2N1 CAMKV CANT1 CAPN13 CAPN6 CAPN8 CAPN9 CASP2 CASZ1 CBR1 CBR4 CCDC125 CCDC159 CCDC170 CCDC18 CCDC28B CCDC40 CCDC82 CCDC87 CCDC88A CCNE1 CCNH CD46 CD59 CDC20 CDC20B CDC25A CDC7 CDCA2 CDCA3 CDCA7 CDCA8 CDIN1 CDK2AP1 CDK6 CDKAL1 CDYL2 CEACAM5 CEACAM6 CEACAM7 CEBPB CEBPG CELF4 CELSR1 CENPA CENPW CERS6 CERT1 CFAP184 CFAP45 CFAP57 CFAP61 CFAP77 CFAP90 CGAS CHD6 CHEK1 CHI3L1 CHI3L2 CHIC2 CHN2 CHODL CHRAC1 CHRD CHRDL2 CHRM3 CHST15 CHST2 CHST3 CHST4 CIART CIB3 CIRBP CLCN4 CLGN CLIP4 CLSTN2 CMBL CMSS1 CMTM7 CNIH1 CNKSR2 CNKSR3 CNTNAP2 CNTNAP3 COL27A1 COL9A3 COMMD10 COMMD2 COQ4 COQ5 COQ6 COQ7 CORO1B CORO2A COTL1 COX16 CPA3 CPT1A CRACDL CRAT CREB3L1 CREB3L2 CREB3L4 CRIP1 CRIPT CRNKL1 CROT CRYAB CSNK1A1 CSRP2 CTPS1 CTSV CTTNBP2 CXCL16 CXCL5 CXXC5 CYB5A CYP21A2 CYP39A1 CYP4B1 CYP4F8 CYP4Z1 CYSRT1 DAAM1 DACH1 DALRD3 DAZAP2 DCAF5 DCLRE1C DCPH1 DEGS2 DEK DEUP1 DFFB DGAT2 DGKD DHRS2 DIP2B DIPK2A DLG3 DLX6 DMD DNAAF3 DNAAF8 DNAH5 DNAH7 DNAI1 DNAJA4 DNAJC1 DNAJC12 DNAJC17 DNAJC22 DNALI1 DNMBP DOCK3 DOK5 DOLK DOP1B DPH2 DRC10 DRC9 DSC2 DSC3 DSG1 DSG2 DTWD2 DUSP4 DUSP5 DUSP7 DYNLRB2 DZIP1 E2F3 EAPP ECI2 ECM1 EDARADD EFCAB11 EFCAB6 EFCC1 EHBP1 EHMT1 ELAC1 ELAPOR1 ELF5 ELMOD2 ELOVL5 EMP2 EN1 ENO4 ENPP1 ENTPD5 EOLA1 EPB41L4A EPHB1 EPHB3 EPN3 EPS8L1 ERBB2 ERBB3 ERBB4 ERGIC1 ERRFI1 ESR1 ESYT3 ETNK2 ETV6 EXOC6 EZH2 F7 FAAH FABP5 FAF1 FAH FAHD2A FAM107A FAM110C FAM114A2 FAM131C FAM135A FAM151B FAM161B FAM171A1 FAM174A FAM174B FAM221B FAM234B FAM47E FANCA FANCE FASN FAT2 FBP1 FBXL7 FBXO10 FBXO17 FBXO38 FBXW2 FDCSP FEM1C FERMT1 FFAR2 FGF9 FIGN FITM2 FMNL2 FMO5 FNIP1 FOXA1 FOXC1 FOXK1 FOXL1 FOXN2 FOXP1 FRMD3 FRY FSCN1 FSIP1 FTCD FUT8 FYB2 FYCO1 FZD4 FZD7 FZD9 GABBR2 GABRP GALNT10 GALNT6 GALNT7 GALNTL6 GASK1B GATA2 GATA3 GCNT2 GCSH GDF15 GDF5 GEMIN4 GFM2 GFRA3 GIN1 GJB3 GLIPR2 GLS GNA14 GNMT GNRH1 GOLGA1 GOLGA2 GP2 GPD1L GPM6B GPR137B GPR160 GPR161 GPR39 GPRC5A GPRC5C GPRIN2 GPSM2 GPX2 GRIN1 GRM4 GRM6 GSE1 GSKIP GSTM3 GSTZ1 GUCY2D HACD1 HACD3 HAPLN3 HAPSTR1 HCAR1 HDGF HEPACAM2 HEXIM1 HGD HHAT HID1 HIF3A HLA-DOB HMGCR HMGCS2 HMGN4 HNMT HORMAD1 HOXB2 HOXB3 HOXC5 HOXC6 HOXD8 HPDL HPRT1 HPX HRCT1 HS6ST3 HSPBAP1 IDE IFFO2 IFRD1 IFT43 IGBP1 IGDCC3 IGF2BP2 IGF2BP3 IL13RA1 IL1R2 IL20 IL27RA IL34 IL36R ILF2 IMPA2 INA INPP4B INPP5J INSYN1 INTS6L IQCH IQGAP2 IRAK1 ITGB5 ITGB8 ITIH6 ITPR1 IVD IYD JKAMP JRKL KANK1 KANK2 KAT6B KAZALD1 KBTBD12 KCNC4 KCNH1 KCNJ11 KCNK5 KCNMA1 KCNN4 KCNQ4 KCNS3 KCTD3 KCTD9 KDM4B KDM8 KIAA0040 KIAA0232 KIAA0825 KIAA1755 KICS2 KIF13B KIF16B KIF2C KIFBP KIRREL2 KITLG KLHDC7A KLHL21 KLHL28 KLK10 KLK6 KLK7 KRT16 KRT18 KRT23 KRT6B KRT8 L3MBTL4 LAMP5 LARGE1 LASP1 LBR LCMT2 LDHB LDLRAD1 LEMD1 LEO1 LFNG LGALS8 LIMA1 LIN7A LMO4 LMX1B LNX2 LONP2 LOXL4 LPIN1 LPO LRATD2 LRBA LRFN2 LRIG1 LRP10 LRP6 LRRC17 LRRC26 LRRC31 LRRC42 LRRC46 LRRC8D LRRFIP1 LRTOMT LY6D LY75 LYAR MACIR MACO1 MAGED2 MAGI3 MAGOH MAML2 MAP2 MAP3K21 MAP7D3 MAPK4 MARCO MARVELD2 MAST1 MAST4 MATN4 MCCC2 MCF2L2 MCM7 ME2 MED30 MEGF9 MEIG1 MELTF MFGE8 MGAM2 MGAT3 MGAT4A MIA MICALL1 MIIP MINDY4 MIPEP MISP MISP3 MLPH MMACHC MMEL1 MMP17 MMP20 MOAP1 MOB3B MPP3 MRAS MREG MS4A2 MSANTD3 MSH2 MSLN MSMB MSN MSX2 MTHFD1L MTMR2 MTMR8 MTPAP MTUS1 MUTYH MYB MYBBP1A MYLK4 MYO5C N4BP3 NAB1 NAT1 NBEA NCAM2 NCBP2L NCK1 NCK2 NCMAP NDC80 NDRG2 NEDD4 NEK5 NEK9 NEMP2 NFE2L3 NFIX NFKBID NHERF1 NHERF2 NIP7 NKX1-2 NMT2 NOB1 NOSTRIN NOXRED1 NPDC1 NPFFR1 NPM2 NPNT NPPC NQO1 NR1I2 NRG2 NRK NRTN NT5DC4 NUBPL NUDT12 NUDT4 NUDT5 NUF2 NUP42 OBSCN OCA2 OGFRL1 OLAH OPRK1 OPTN ORMDL2 ORMDL3 OSBPL3 OSBPL5 OSBPL6 OSR1 OVGP1 OXGR1 P2RY2 P4HTM PAK3 PANK3 PAPSS1 PATZ1 PAX9 PBX1 PCARE PCDHB9 PCSK4 PDCD5 PDE7A PELI1 PER2 PEX11A PGAP3 PGBD5 PGGT1B PHF20 PHF24 PIERCE1 PIF1 PIGQ PIM1 PIMREG PIP PITPNM2 PIWIL4 PJA2 PLA2G4A PLA2G4F PLAAT2 PLAGL1 PLCG2 PLEKHB1 PLEKHD1 PLEKHF2 PLEKHG1 PLOD1 PLSCR3 PM20D2 PNPLA4 PNRC1 POC5 PODXL POLD4 POLN POLR1E POLR2F POLR3G POU5F1 PPARA PPEF1 PPP1CB PPP1R14C PPP1R14D PPP1R37 PPP1R3C PRDM6 PREX1 PRICKLE2 PRKAG1 PRKD3 PRKG1 PRKX PRLR PRNP PRR13 PRR15 PRR15L PRRC1 PRRT3 PRSS12 PRSS3 PRSS33 PRTFDC1 PSAT1 PSEN1 PSIP1 PSRC1 PTBP2 PTCH1 PTPA PTPN14 PTPN2 PTX3 PUM3 PUS7 PVR PYM1 QKI RAB11A RAB12 RAB17 RAB1B RAB26 RAB27B RAB3D RAB40B RAB5B RAB6C RAB7B RABEP1 RABL3 RAD54L RALGAPA1 RALGPS2 RAP2A RARA RASEF RASGEF1B RASGEF1C RAVER2 RBM17 RBM33 RBM34 RBM38 RBM47 RCN1 REEP1 REEP5 REEP6 RET RETSAT RGMA RGMB RGR RGS20 RHBDF2 RHCG RHEB RHOB RHOH RIIAD1 RIN3 RIOK1 RIOK3 RIPK2 RLBP1 RND1 RNF103 RNF138 RNF150 RNF182 RNF220 RNF43 RNF8 ROPN1 ROPN1B ROPN1L RPH3AL RPIA RPUSD3 RRAGD RSPH1 RSU1 RUBCNL RUMY2 RWDD3 S100A1 S100B S1PR2 S1PR3 SAG SAMD11 SAMD15 SAMTOR SAR1B SCAMP1 SCARB1 SCARB2 SCD SCGB1D2 SCGB2A2 SCLT1 SCML2 SCNN1A SCRG1 SCUBE2 SDSL SEC16A SEH1L SELENOP SEMA3C SEMA3F SENP3 SEPHS2 SEPTIN8 SERBP1 SERPINB5 SETD7 SFRP1 SFT2D2 SGPL1 SH3BGRL SH3BP2 SH3BP4 SHC4 SHISA6 SHROOM1 SHTN1 SIDT1 SIGLEC15 SIKE1 SIX3 SKA1 SKP1 SKP2 SLC16A1 SLC16A10 SLC16A6 SLC1A4 SLC22A16 SLC22A23 SLC22A5 SLC25A18 SLC25A27 SLC25A37 SLC26A3 SLC26A9 SLC28A1 SLC2A10 SLC35A3 SLC35G1 SLC38A1 SLC39A11 SLC39A9 SLC40A1 SLC41A3 SLC43A3 SLC44A4 SLC4A8 SLC60A1 SLC6A14 SLC6A15 SLC7A2 SLC7A5 SLC7A8 SLC9A1 SLC9A6 SLC9B2 SMG5 SMIM1 SMIM14 SMIM15 SMIM30 SMO SMOC1 SMPD3 SMUG1 SNAP23 SNED1 SNX22 SOD2 SORD SOSTDC1 SOWAHA SOX6 SOX8 SPATA20 SPDEF SPEF1 SPEG SPG11 SPOPL SPRED2 SPRYD3 SPTLC2 SPTSSB SRARP SRCIN1 SREBF1 SRMS SRSF12 SSH3 ST3GAL6 ST8SIA1 STAC STAM2 STARD10 STK32B STK38 STMND1 STN1 STON2 STOX2 STRN3 STS SULT1A1 SULT1A2 SULT2B1 SUOX SUSD6 SUV39H2 SVOPL SWSAP1 SYBU SYNC SYNJ2BP SYNM SYT17 SYTL2 SYTL4 SYTL5 TAF4B TAFA3 TANC2 TANK TARBP1 TBC1D1 TBC1D22B TBC1D30 TBC1D4 TBC1D9 TBX19 TCEAL1 TCEAL3 TCF7L1 TFCP2L1 TFF1 TFF3 TGFA TGFB3 TGM5 THNSL1 THSD4 TIFA TIGD2 TIPARP TJP3 TKFC TLCD3A TLE3 TM4SF1 TM7SF2 TMBIM4 TMBIM6 TMC5 TMCC2 TMEM117 TMEM135 TMEM141 TMEM144 TMEM158 TMEM170A TMEM201 TMEM205 TMEM210 TMEM231 TMEM25 TMEM38A TMEM39B TMEM45B TMEM62 TMEM63C TMEM71 TMEM74 TMEM86A TMEM87B TMIE TMPRSS12 TMPRSS5 TMSB15B TNFRSF11A TNNI2 TOB1 TOGARAM1 TOM1L1 TOP1MT TOR2A TOX3 TOX4 TP53BP2 TP53I11 TP53INP1 TPCN1 TPGS2 TPO TPRN TPSAB1 TRDMT1 TRERF1 TRIB3 TRIL TRIM2 TRIM3 TRIM62 TRIM65 TRIQK TRMT11 TRPM4 TRPM6 TRPV3 TSC22D3 TSPAN1 TSPAN13 TSPAN15 TSPAN33 TTC12 TTC22 TTC36 TTC39A TTC6 TTC7A TTC8 TTC9 TTLL4 TTYH1 TUBB6 TULP1 TUT4 TXNRD3 TYMS UBASH3B UBE2E3 UBL3 UBR1 UBXN10 UBXN8 UCK2 UEVLD UGCG UGDH UGT8 UNC5A UNC80 UQCRQ USP1 USP3 USP31 USP6NL VANGL2 VAV3 VEZT VGLL1 VIPR1 VMP1 VPS37C VPS54 VSTM5 VXN WDR77 WFS1 WIPF2 WIPF3 WNK3 WNT6 WWP1 XYLT2 YBX1 YEATS2 YIPF1 YPEL2 ZBTB42 ZCCHC10 ZCCHC24 ZDHHC18 ZFP82 ZFYVE1 ZFYVE16 ZHX1-C8orf76 ZIC1 ZIC4 ZMIZ2 ZMYND10 ZMYND15 ZMYND8 ZNF232 ZNF280B ZNF286A ZNF350 ZNF385A ZNF454 ZNF462 ZNF467 ZNF468 ZNF488 ZNF521 ZNF552 ZNF613 ZNF639 ZNF652 ZNF703 ZNF737 ZNF91
Column: mmc7.xlsx-Sheet1-Table_S6_Full_TNBC_vs_Receptor-positive_subtypes_DEG_list
Caption: (p < 0.0001) between TNBC and each non-TNBC tumor group can be found in **Table S6**  Table S6. Full TNBC versus receptor-positive subtypes DEG list, related to Figure 5Genes are listed followed by T-test p-values, FDR (BH), log2(FPKM ratio), i.e., differences, and module colors. Genes implicated via GIANT for genetic interactions to M2 hubs and M12 hubs in mammary tissue are noted

Genes (1189): AAGAB ABAT ABCA12 ABCA13 ABCC11 ABCC6 ABCC8 ABCG1 ABTB2 ACBD7 ACOT4 ACOX2 ACP7 ACSM1 ACTR10 ACTR3B ACVR1B ADAMTS15 ADAT2 ADD2 ADGRA3 ADGRF3 ADGRV1 AFF4 AFP AGGF1 AGO2 AGR2 AGR3 AHNAK AK8 AKAP19 AKR7A3 ALCAM ALDH3B2 ALDH4A1 ALKBH1 AMACR AMBP AMD1 AMER1 AMN AMPD2 ANAPC2 ANKLE1 ANKMY1 ANKRA2 ANKRD11 ANKRD30A ANKRD30B ANKRD50 ANKS6 ANOS1 ANP32E ANTXRL ANXA8L1 ANXA9 AP1G2 APBA1 APBB2 APLF APMAP APOF AR ARFGEF3 ARFIP2 ARHGAP21 ARHGAP22 ARHGAP32 ARHGEF38 ARHGEF9 ARID2 ARL9 ARRDC1 ARSG ART3 ASB12 ASB8 ASNS ASTN2 ATG12 ATG16L1 ATL2 ATOH7 ATOSA ATP11A ATP1A4 ATP2A3 ATP6V1C2 ATP6V1D ATP6V1E2 ATP7B ATP8A2 ATP8B1 AURKB B3GNT5 BAIAP2L2 BATF BBOF1 BBS4 BCAR3 BCAS1 BCDIN3D BCL11A BCL2L1 BDKRB2 BIK BLACAT1 BLVRA BLVRB BMERB1 BMP4 BORCS7 BPI BPIFB2 BRI3 C10orf90 C11orf91 C14orf132 C16orf95 C19orf12 C1QL2 C1QL4 C1QTNF3 C20orf204 C22orf23 C2CD4D C4A C4B C9orf152 C9orf40 CA12 CACFD1 CACNA1H CACNA2D2 CACNG4 CADPS2 CAMK2N1 CAMKV CANT1 CAPN13 CAPN6 CAPN8 CAPN9 CASP2 CASZ1 CBR1 CBR4 CCDC125 CCDC159 CCDC170 CCDC18 CCDC28B CCDC40 CCDC82 CCDC87 CCDC88A CCNE1 CCNH CD46 CD59 CDC20 CDC20B CDC25A CDC7 CDCA2 CDCA3 CDCA7 CDCA8 CDIN1 CDK2AP1 CDK6 CDKAL1 CDYL2 CEACAM5 CEACAM6 CEACAM7 CEBPB CEBPG CELF4 CELSR1 CENPA CENPW CERS6 CERT1 CFAP184 CFAP45 CFAP57 CFAP61 CFAP77 CFAP90 CGAS CHD6 CHEK1 CHI3L1 CHI3L2 CHIC2 CHODL CHRAC1 CHRD CHRDL2 CHRM3 CHST15 CHST2 CHST3 CHST4 CIART CIB3 CIRBP CLCN4 CLGN CLIP4 CLSTN2 CMBL CMSS1 CMTM7 CNIH1 CNKSR2 CNKSR3 CNTNAP2 CNTNAP3 COL27A1 COL9A3 COMMD10 COMMD2 COQ4 COQ5 COQ6 COQ7 CORO1B CORO2A COTL1 COX16 CPA3 CPT1A CRACDL CRAT CREB3L1 CREB3L2 CREB3L4 CRIP1 CRIPT CRNKL1 CROT CRYAB CSNK1A1 CSRP2 CTPS1 CTSV CTTNBP2 CXCL16 CXCL5 CXXC5 CYB5A CYP21A2 CYP39A1 CYP4B1 CYP4F8 CYP4Z1 CYSRT1 DAAM1 DACH1 DALRD3 DAZAP2 DCAF5 DCLRE1C DCPH1 DEGS2 DEK DEUP1 DFFB DGAT2 DGKD DHRS2 DIP2B DIPK2A DLG3 DLX6 DMD DNAAF3 DNAAF8 DNAH5 DNAH7 DNAI1 DNAJA4 DNAJC1 DNAJC12 DNAJC17 DNAJC22 DNALI1 DNMBP DOCK3 DOK5 DOLK DOP1B DPH2 DRC10 DRC9 DSC2 DSC3 DSG1 DSG2 DTWD2 DUSP4 DUSP5 DUSP7 DYNLRB2 DZIP1 E2F3 EAPP ECI2 ECM1 EDARADD EFCAB11 EFCAB6 EFCC1 EHBP1 EHMT1 ELAC1 ELAPOR1 ELF5 ELMOD2 ELOVL5 EMP2 EN1 ENO4 ENPP1 ENTPD5 EOLA1 EPB41L4A EPHB1 EPHB3 EPN3 EPS8L1 ERBB2 ERBB3 ERBB4 ERGIC1 ERRFI1 ESR1 ESYT3 ETNK2 ETV6 EXOC6 EZH2 F7 FAAH FABP5 FAF1 FAH FAHD2A FAM107A FAM110C FAM114A2 FAM131C FAM135A FAM151B FAM161B FAM171A1 FAM174A FAM174B FAM221B FAM234B FAM47E FANCA FANCE FASN FAT2 FBP1 FBXL7 FBXO10 FBXO17 FBXO38 FBXW2 FDCSP FEM1C FERMT1 FFAR2 FGF9 FIGN FITM2 FMNL2 FMO5 FNIP1 FOXA1 FOXC1 FOXK1 FOXL1 FOXN2 FOXP1 FRMD3 FRY FSCN1 FSIP1 FTCD FUT8 FYB2 FYCO1 FZD4 FZD7 FZD9 GABBR2 GABRP GALNT10 GALNT6 GALNT7 GALNTL6 GASK1B GATA2 GATA3 GCNT2 GCSH GDF15 GDF5 GEMIN4 GFM2 GFRA3 GIN1 GJB3 GLIPR2 GLS GNA14 GNMT GNRH1 GOLGA1 GOLGA2 GP2 GPD1L GPM6B GPR137B GPR160 GPR161 GPR39 GPRC5A GPRC5C GPRIN2 GPSM2 GPX2 GRIN1 GRM4 GRM6 GSE1 GSKIP GSTM3 GSTZ1 GUCY2D HACD1 HACD3 HAPLN3 HAPSTR1 HCAR1 HDGF HEPACAM2 HEXIM1 HGD HHAT HID1 HIF3A HLA-DOB HMGCR HMGCS2 HMGN4 HNMT HORMAD1 HOXB2 HOXB3 HOXC5 HOXC6 HOXD8 HPDL HPRT1 HPX HRCT1 HS6ST3 HSPBAP1 IDE IFFO2 IFRD1 IFT43 IGBP1 IGDCC3 IGF2BP2 IGF2BP3 IL13RA1 IL1R2 IL20 IL27RA IL34 IL36R ILF2 IMPA2 INA INPP4B INPP5J INSYN1 INTS6L IQCH IQGAP2 IRAK1 ITGB5 ITGB8 ITIH6 ITPR1 IVD IYD JKAMP JRKL KANK1 KANK2 KAT6B KAZALD1 KBTBD12 KCNC4 KCNH1 KCNJ11 KCNK5 KCNMA1 KCNN4 KCNQ4 KCNS3 KCTD3 KCTD9 KDM4B KDM8 KIAA0040 KIAA0232 KIAA0825 KIAA1755 KICS2 KIF13B KIF16B KIF2C KIFBP KIRREL2 KITLG KLHDC7A KLHL21 KLHL28 KLK10 KLK6 KLK7 KRT16 KRT18 KRT23 KRT6B KRT8 L3MBTL4 LAMP5 LARGE1 LASP1 LBR LCMT2 LDHB LDLRAD1 LEMD1 LEO1 LFNG LGALS8 LIMA1 LIN7A LMO4 LMX1B LNX2 LONP2 LOXL4 LPIN1 LPO LRATD2 LRBA LRFN2 LRIG1 LRP10 LRP6 LRRC17 LRRC26 LRRC31 LRRC42 LRRC46 LRRC51 LRRC8D LRRFIP1 LY6D LY75 LYAR MACIR MACO1 MAGED2 MAGI3 MAGOH MAML2 MAP2 MAP3K21 MAP7D3 MAPK4 MARCO MARVELD2 MAST1 MAST4 MATN4 MCCC2 MCF2L2 MCM7 ME2 MED30 MEGF9 MEIG1 MELTF MFGE8 MGAM2 MGAT3 MGAT4A MIA MICALL1 MIIP MINDY4 MIPEP MISP MISP3 MLPH MMACHC MMEL1 MMP17 MMP20 MOAP1 MOB3B MPP3 MRAS MREG MS4A2 MSANTD3 MSH2 MSLN MSMB MSN MSX2 MTHFD1L MTMR2 MTMR8 MTPAP MTUS1 MUTYH MYB MYBBP1A MYLK4 MYO5C N4BP3 NAB1 NAT1 NBEA NCAM2 NCBP2L NCK1 NCK2 NCMAP NDC80 NDRG2 NEDD4 NEK5 NEK9 NEMP2 NFE2L3 NFIX NFKBID NHERF1 NHERF2 NIP7 NKX1-2 NMT2 NOB1 NOSTRIN NOXRED1 NPDC1 NPFFR1 NPM2 NPNT NPPC NQO1 NR1I2 NRG2 NRK NRTN NT5DC4 NUBPL NUDT12 NUDT4 NUDT5 NUF2 NUP42 OBSCN OCA2 OGFRL1 OLAH OPRK1 OPTN ORMDL2 ORMDL3 OSBPL3 OSBPL5 OSBPL6 OSR1 OVGP1 OXGR1 P2RY2 P4HTM PAK3 PALS2 PANK3 PAPSS1 PATZ1 PAX9 PBX1 PCARE PCDHB9 PCSK4 PDCD5 PDE7A PELI1 PER2 PEX11A PGAP3 PGBD5 PGGT1B PHF20 PHF24 PIERCE1 PIF1 PIGQ PIM1 PIMREG PIP PITPNM2 PIWIL4 PJA2 PLA2G4A PLA2G4F PLAAT2 PLAGL1 PLCG2 PLEKHB1 PLEKHD1 PLEKHF2 PLEKHG1 PLOD1 PLSCR3 PM20D2 PNPLA4 PNRC1 POC5 PODXL POLD4 POLN POLR1E POLR2F POLR3G POU5F1 PPARA PPEF1 PPP1CB PPP1R14C PPP1R14D PPP1R37 PPP1R3C PRDM6 PREX1 PRICKLE2 PRKAG1 PRKD3 PRKG1 PRKX PRLR PRNP PRR13 PRR15 PRR15L PRRC1 PRRT3 PRSS12 PRSS3 PRSS33 PRTFDC1 PSAT1 PSEN1 PSIP1 PSRC1 PTBP2 PTCH1 PTPA PTPN14 PTPN2 PTX3 PUM3 PUS7 PVR PYM1 QKI RAB11A RAB12 RAB17 RAB1B RAB26 RAB27B RAB3D RAB40B RAB5B RAB6C RAB7B RABEP1 RABL3 RAD54L RALGAPA1 RALGPS2 RAP2A RARA RASEF RASGEF1B RASGEF1C RAVER2 RBM17 RBM33 RBM34 RBM38 RBM47 RCN1 REEP1 REEP5 REEP6 RET RETSAT RGMA RGMB RGR RGS20 RHBDF2 RHCG RHEB RHOB RHOH RIIAD1 RIN3 RIOK1 RIOK3 RIPK2 RLBP1 RND1 RNF103 RNF138 RNF150 RNF182 RNF220 RNF43 RNF8 ROPN1 ROPN1B ROPN1L RPH3AL RPIA RPUSD3 RRAGD RSPH1 RSU1 RUBCNL RUMY2 RWDD3 S100A1 S100B S1PR2 S1PR3 SAG SAMD11 SAMD15 SAMTOR SAR1B SCAMP1 SCARB1 SCARB2 SCD SCGB1D2 SCGB2A2 SCLT1 SCML2 SCNN1A SCRG1 SCUBE2 SDSL SEC16A SEH1L SELENOP SEMA3C SEMA3F SENP3 SEPHS2 SEPTIN8 SERBP1 SERPINB5 SETD7 SFRP1 SFT2D2 SGPL1 SH3BGRL SH3BP2 SH3BP4 SHC4 SHISA6 SHROOM1 SHTN1 SIDT1 SIGLEC15 SIKE1 SIX3 SKA1 SKP1 SKP2 SLC16A1 SLC16A10 SLC16A6 SLC1A4 SLC22A16 SLC22A23 SLC22A5 SLC25A18 SLC25A27 SLC25A37 SLC26A3 SLC26A9 SLC28A1 SLC2A10 SLC35A3 SLC35G1 SLC38A1 SLC39A11 SLC39A9 SLC40A1 SLC41A3 SLC43A3 SLC44A4 SLC4A8 SLC60A1 SLC6A14 SLC6A15 SLC7A2 SLC7A5 SLC7A8 SLC9A1 SLC9A6 SLC9B2 SMG5 SMIM1 SMIM14 SMIM15 SMIM30 SMO SMOC1 SMPD3 SMUG1 SNAP23 SNED1 SNX22 SORD SOSTDC1 SOWAHA SOX6 SOX8 SPATA20 SPDEF SPEF1 SPEG SPG11 SPOPL SPRED2 SPRYD3 SPTLC2 SPTSSB SRARP SRCIN1 SREBF1 SRMS SRSF12 SSH3 ST3GAL6 ST8SIA1 STAC STAM2 STARD10 STK32B STK38 STMND1 STN1 STON2 STOX2 STRN3 STS SULT1A1 SULT1A2 SULT2B1 SUOX SUSD6 SUV39H2 SVOPL SWSAP1 SYBU SYNC SYNJ2BP SYNM SYT17 SYTL2 SYTL4 SYTL5 TAF4B TAFA3 TANC2 TANK TARBP1 TBC1D1 TBC1D22B TBC1D30 TBC1D4 TBC1D9 TBX19 TCEAL1 TCEAL3 TCF7L1 TFCP2L1 TFF1 TFF3 TGFA TGFB3 TGM5 THNSL1 THSD4 TIFA TIGD2 TIPARP TJP3 TKFC TLCD3A TLE3 TM4SF1 TM7SF2 TMBIM4 TMBIM6 TMC5 TMCC2 TMEM117 TMEM135 TMEM141 TMEM144 TMEM158 TMEM170A TMEM201 TMEM205 TMEM210 TMEM231 TMEM25 TMEM38A TMEM39B TMEM45B TMEM62 TMEM63C TMEM71 TMEM74 TMEM86A TMEM87B TMIE TMPRSS12 TMPRSS5 TMSB15B TNFRSF11A TNNI2 TOB1 TOGARAM1 TOM1L1 TOP1MT TOR2A TOX3 TOX4 TP53BP2 TP53I11 TP53INP1 TPCN1 TPGS2 TPO TPRN TPSAB1 TRDMT1 TRERF1 TRIB3 TRIL TRIM2 TRIM3 TRIM62 TRIM65 TRIQK TRMT11 TRPM4 TRPM6 TRPV3 TSC22D3 TSPAN1 TSPAN13 TSPAN15 TSPAN33 TTC12 TTC22 TTC36 TTC39A TTC6 TTC7A TTC8 TTC9 TTLL4 TTYH1 TUBB6 TULP1 TUT4 TXNRD3 TYMS UBASH3B UBE2E3 UBL3 UBR1 UBXN10 UBXN8 UCK2 UEVLD UGCG UGDH UGT8 UNC5A UNC80 UQCRQ USP1 USP3 USP31 USP6NL VANGL2 VAV3 VEZT VGLL1 VIPR1 VMP1 VPS37C VPS54 VSTM5 VXN WDR77 WFS1 WIPF2 WIPF3 WNK3 WNT6 WWP1 XYLT2 YBX1 YEATS2 YIPF1 YPEL2 ZBTB42 ZCCHC10 ZCCHC24 ZDHHC18 ZFP82 ZFYVE1 ZFYVE16 ZHX1-C8orf76 ZIC1 ZIC4 ZMIZ2 ZMYND10 ZMYND15 ZMYND8 ZNF232 ZNF280B ZNF286A ZNF350 ZNF385A ZNF454 ZNF462 ZNF467 ZNF468 ZNF488 ZNF521 ZNF552 ZNF613 ZNF639 ZNF652 ZNF703 ZNF737 ZNF892 ZNF91
Column: mmc7.xlsx-Sheet1-Unnamed_1

Genes (154): ABCC11 ACTR3B ADGRA3 AGR2 AMBP ANP32E AR ARFGEF3 ARHGAP21 ARHGAP22 ARHGEF38 ARL9 ART3 ATG16L1 ATL2 ATP7B ATP8B1 BCAS1 BIK BLACAT1 BMP4 BRI3 C9orf152 C9orf40 CAPN13 CAPN8 CCNE1 CDCA2 CDIN1 CDYL2 CERS6 CERT1 CMTM7 CRAT CREB3L4 CXCL16 DALRD3 DTWD2 DUSP4 DUSP5 DUSP7 E2F3 EN1 ERGIC1 FABP5 FAM171A1 FANCE FEM1C FOXA1 FOXC1 FOXL1 FOXP1 FSCN1 FZD9 GABRP GALNT10 GALNT6 GALNT7 GDF5 GLIPR2 GNA14 GPR160 GPRC5C HAPLN3 HID1 HMGN4 HORMAD1 IFRD1 IL13RA1 ITGB8 JKAMP KAT6B KCNK5 KCNQ4 KRT18 L3MBTL4 LEO1 LFNG LIMA1 MAP3K21 ME2 MEGF9 MFGE8 MICALL1 MLPH MSN MTMR2 NCAM2 NOSTRIN NRTN NUDT4 OLAH ORMDL3 PGAP3 PLOD1 PM20D2 POU5F1 PRKX PRLR PRR15 PSRC1 RAB27B RAVER2 RGMA RHOB RIN3 RND1 RNF8 ROPN1 ROPN1B SEC16A SFT2D2 SIDT1 SLC2A10 SLC35G1 SLC40A1 SLC4A8 SLC7A8 SOWAHA SPOPL SPTLC2 SRSF12 STARD10 SYNJ2BP SYTL5 TAF4B TANC2 TFF3 TGFB3 TIGD2 TLCD3A TMBIM6 TMC5 TMEM158 TMEM170A TMEM45B TMEM63C TMEM86A TPO TRIM3 TSC22D3 TSPAN1 TSPAN15 TSPAN33 TTC6 TTLL4 UBR1 UCK2 VGLL1 VSTM5 ZDHHC18 ZHX1-C8orf76 ZNF286A ZNF454
Column: mmc9.xlsx-Sheet1-Unnamed_1; mmc9.xlsx-Sheet1-Unnamed_2
Caption: M2-like and five M12-like modules linked to TNBC are given in Tables S7 and **S8**  Table S8. Top 20 differentially expressed genes in TNBC versus HER2-enriched BrCa for M2-like and M12-like modules, related to Figure 5The top 20 DEGs ranked by Benjamini-Hochberg FDR-corrected T-test p values in Table S6 (TNBC versus HER2-enriched comparison) for core M2- and M12-like modules are listed

Genes (162): ABCC11 ACOT4 ADGRA3 AGR2 AGR3 AHNAK AMER1 ANKRD30A ANP32E AR ARHGAP22 ART3 ATL2 ATP7B ATP8B1 AURKB B3GNT5 BCL11A BLACAT1 BMERB1 BRI3 C4A C4B C9orf152 C9orf40 CA12 CAPN13 CAPN8 CCDC170 CCNE1 CDC20 CDCA2 CDCA7 CDCA8 CDK2AP1 CDYL2 CENPW CERS6 CERT1 CFAP184 CHEK1 CHODL CMBL CPA3 CROT CTPS1 CXCL16 CXXC5 DALRD3 DEK DTWD2 DUSP7 E2F3 EN1 ESR1 FABP5 FAM171A1 FAM174A FANCA FBP1 FBXO38 FNIP1 FOXA1 FOXC1 FOXL1 FOXP1 FSCN1 FSIP1 FYCO1 FZD9 GALNT10 GATA3 GLIPR2 HAPLN3 HORMAD1 HPDL IFRD1 IVD KCNQ4 KIAA0232 KIAA0825 KIF2C KRT18 LAMP5 LBR LDHB LEMD1 LIMA1 LRBA LRRFIP1 MAGED2 MAP3K21 MFGE8 MICALL1 MLPH MSN MTHFD1L MYO5C NDC80 NOSTRIN OLAH P4HTM PGGT1B PLOD1 POLR2F POU5F1 PPP1R14C PRKX PRLR PRR15 PSAT1 RAB27B RAB6C RARA RBM47 REEP5 REEP6 RGMA RIN3 RND1 ROPN1B SFT2D2 SIKE1 SKP2 SLC40A1 SLC44A4 SLC7A8 SPG11 SPOPL SRSF12 SUOX SUV39H2 SYNC SYNJ2BP TAF4B TBC1D9 TBX19 TFF3 THSD4 TIGD2 TLCD3A TMBIM6 TMC5 TMCC2 TMEM158 TMEM170A TMEM63C TPO TRIM3 TSC22D3 TTC6 TTLL4 TUBB6 UGT8 USP6NL VGLL1 VSTM5 WFS1 YBX1 YEATS2 ZFYVE16 ZNF286A
Column: mmc8.xlsx-Sheet1-Unnamed_1; mmc8.xlsx-Sheet1-Unnamed_2
Caption: of the four M2-like and five M12-like modules linked to TNBC are given in **Tables S7**  Table S7. Top 20 differentially expressed genes in TNBC versus Luminal A BrCa for M2-like and M12-like modules, related to Figure 5The top 20 DEGs ranked by Benjamini-Hochberg FDR-corrected T-test p values in Table S6 (TNBC versus Luminal A comparison) for core M2- and M12-like modules are listed

Paper: PMC8111681
